Paper: PMC3135613
Gene lists read by software from the paper's tables and supplementary files (Rummagene). Names were converted to human gene symbols, whatever the organism studied; row order is not kept.

Column: pone.0022176.s022.xls-Tabelle1-GeneSymbol; pone.0022176.s021.xls-Tabelle1-GeneSymbol
Caption: target genes CHEK1, WEE1, PLK1, AURKA, and CDC20 (sequences and probe numbers given in **Table S11**)  Gene symbols, Roche UPL probe numbers and primer sequences employed in qRT-PCR verification of knockdown after transfections with siRNAs targeting the respective genes.(XLS)  Click here for additional data file
Genes (5): AURKA, CDC20, CHEK1, PLK1, WEE1

Column: pone.0022176.s013.xls-SuppTable1_-_Inhibitor-GeneSymbol
Caption: in total. These were clustered into inhibitors and activators of average cell proliferation, respectively (**Tables S2**)  Kinases and cell cycle genes showing constant cell-growth inhibiting effects in the RTCA screening. Annotation: Rack: The parent plate in the kinome (or cell cycle) library, plates 1-10 include kinases, and 11 contains cell cycle related genes. Well: The well position (A01-H12) on each 96-well microtitre plate. CatalogNumber: Catalog number of the siRNA in the library. GeneSymbol: Gene symbol annotation shipped along with the library. EntrezGeneID: Entrez GeneID. Accession: RefSeq accession number. Zscore: z-score of the siRNA knockdown sample. OfficialGeneSymbol: Current official HGNC Gene Symbol (May 2011). Identified in Ref 1. as inhibitor of … cell line(s): In which cell line(s) were the respective genes identified as cell-growth inhibitors in a shRNA dropout screen (Schlabach et al, Science 319, 620 (2008)) (see the main text for more details), ‘-’ indicates not significant in any of the cell lines, ‘Not Tested’ indicate the gene was not tested in the screening of reference. Identified as Inhibitor in the CTB Screening: Whether the siRNA identified as cell-growth inhibitors in the CTB screening (q<0.10), ‘-’ indicates not significant in the CTB screening.(XLS)  Click here for additional data file
Genes (19): ABL2, AURKA, CDC20, CENPE, COPB2, GSK3A, ITPK1, MAP3K10, MAPK15, MRC2, ORC1, PCK1, PI4KA, PKM, PKN3, PLK1, SQSTM1, TEX14, WEE1

Column: pone.0022176.s013.xls-SuppTable1_-_Inhibitor-OfficialGeneSymbol
Genes (20): ABL2, ACAD10, AURKA, CDC20, CENPE, COPB2, GSK3A, ITPK1, MAP3K10, MAPK15, MRC2, ORC1, PCK1, PI4KA, PKM, PKN3, PLK1, SQSTM1, TEX14, WEE1

Column: pone.0022176.s014.xls-SuppTable_2_-_Activator-GeneSymbol; pone.0022176.s014.xls-SuppTable_2_-_Activator-officialGeneSymbol
Caption: were clustered into inhibitors and activators of average cell proliferation, respectively (Tables S2 and **S3**)  Kinases and cell cycle genes showing constant cell-growth activating effects in the RTCA screening. Annotation: Rack: The parent plate in the kinome (or cell cycle) library, plates 1-10 include kinases, and 11 contains cell cycle related genes. Well: The well position (A01-H12) on each 96-well microtitre plate. CatalogNumber: Catalog number of the siRNA in the library. GeneSymbol: Gene symbol annotation shipped along with the library. EntrezGeneID: Entrez GeneID. Accession: RefSeq accession number. Zscore: z-score of the siRNA knockdown sample. OfficialGeneSymbol: Current official HGNC Gene Symbol (May 2011). Identified as activator in the CTB Screening: Whether the siRNA identified as cell-growth activators in the CTB screening (one-sided t-test with indicated p-values), ‘-’ indicates not significant in the CTB screening.(XLS)  Click here for additional data file
Genes (25): CCL4, CCNG1, CDK13, CDK5R2, CXCL10, DTYMK, EPHA4, FASTK, GCK, IRAK1, KHK, LRRK1, MAP2K4, MAP3K14, MAPK1, MAPK6, NME4, ORC4, PIM1, RAF1, RAPGEF4, RET, ROR2, STK38L, TK2

Column: pone.0022176.s017.xls-Tabelle1-Gene_Symbol; pone.0022176.s018.xls-Tabelle1-Gene_Symbol
Caption: analysis we determined to apply an independent cell titer blue (CTB) cell viability screen (**Tables S6**)  Raw data obtained after knockdown of 779 kinases (plates 1-10) and 80 cell cycle genes (plate 11) in a CellTiter-Blue viability screen. PLK1, GAPDH genes were included as targeting controls, while siCONTROL TOX, siCONTROL RISC-free and siCONTROL non-Targeting siRNA pool #1 were used as non-targeting controls on all plates. The screen was performed in three biological replicates for every siRNA. Fluorescence intensities were measured at 530 nm and the recorded data for each replicate are given in columns G-I.(XLS)  Click here for additional data file
Genes (782): AAK1, ABI1, ABL1, ABL2, ACVR1, ACVR1B, ACVR1C, ACVR2A, ACVR2B, ACVRL1, ADAM9, ADCK1, ADCK2, ADCK5, ADK, ADRA1A, ADRA1B, ADRB2, AGTR2, AK1, AK2, AK3, AK5, AK7, AKAP1, AKAP11, AKAP13, AKAP3, AKAP4, AKAP5, AKAP6, AKAP7, AKAP8, AKT1, AKT2, AKT3, ALDH18A1, ALK, ALPK2, ALPK3, AMHR2, ANGPT4, ANKK1, APPL1, ARAF, ATM, ATR, AURKA, AURKB, AURKC, AVPR1A, AVPR1B, AXL, AZU1, BCKDK, BCR, BDKRB2, BLK, BLNK, BMP2K, BMPR1A, BMPR1B, BMPR2, BMX, BRAF, BRD2, BRDT, BRSK2, BTK, BUB1, BUB1B, CALM3, CAMK1, CAMK1D, CAMK1G, CAMK2A, CAMK2B, CAMK2D, CAMK2G, CAMK4, CAMKK1, CAMKK2, CARD10, CARD14, CASK, CCL2, CCL4, CCNA1, CCNA2, CCNB1, CCNB2, CCNB3, CCNC, CCND1, CCND2, CCND3, CCNE1, CCNE2, CCNF, CCNG1, CCNG2, CCNH, CCNI, CCNT1, CCNT2, CD3E, CD4, CD7, CDADC1, CDC16, CDC20, CDC25A, CDC25B, CDC25C, CDC27, CDC34, CDC37, CDC42BPA, CDC42BPB, CDC42BPG, CDC42SE2, CDC45, CDC6, CDC7, CDK10, CDK11A, CDK11B, CDK12, CDK13, CDK14, CDK15, CDK16, CDK17, CDK18, CDK2, CDK20, CDK3, CDK4, CDK5, CDK5R1, CDK5R2, CDK5RAP1, CDK5RAP3, CDK6, CDK7, CDK8, CDK9, CDKL1, CDKL2, CDKL3, CDKL5, CDKN1A, CDKN1B, CDKN1C, CDKN2B, CDKN2C, CDKN2D, CDKN3, CDT1, CENPA, CENPB, CENPC, CENPE, CERK, CERT1, CHEK1, CHEK2, CHKA, CHKB, CHRM1, CHUK, CILK1, CINP, CIT, CKB, CKM, CKMT2, CKS1B, CKS2, CLK1, CLK2, CLK3, CLK4, CMPK1, CNKSR1, COASY, COPB2, COQ8B, CRKL, CSF1R, CSK, CSNK1A1, CSNK1A1L, CSNK1D, CSNK1E, CSNK1G1, CSNK1G2, CSNK1G3, CSNK2A1, CSNK2A2, CSNK2B, CXCL10, DAPK1, DAPK2, DAPK3, DCK, DCLK1, DDR1, DDR2, DGKA, DGKB, DGKD, DGKE, DGKG, DGKI, DGKQ, DGKZ, DGUOK, DLG1, DLG2, DLG3, DLG4, DMPK, DNAJC3, DOK1, DTYMK, DUSP1, DUSP10, DUSP2, DUSP22, DUSP4, DUSP5, DUSP6, DUSP7, DUSP8, DYRK1A, DYRK1B, DYRK2, DYRK3, DYRK4, E2F1, E2F2, E2F3, EDN2, EEF2K, EGFR, EIF2AK1, EIF2AK2, EIF2AK3, EIF2AK4, ELP1, EPHA1, EPHA2, EPHA3, EPHA4, EPHA5, EPHA7, EPHA8, EPHB1, EPHB2, EPHB3, EPHB4, EPHB6, ERBB2, ERBB3, ERBB4, ERN1, ETNK1, EXOSC10, FASTK, FCSK, FER, FES, FGFR1, FGFR2, FGFR3, FGFR4, FGR, FLT1, FLT3, FLT4, FN3K, FN3KRP, FRK, FXN, FYB1, FYN, GAK, GALK1, GALK2, GAP43, GAPDH, GCK, GFRA2, GK, GK2, GMFB, GMFG, GNE, GRK1, GRK2, GRK3, GRK4, GRK5, GRK6, GRK7, GSK3A, GSK3B, GTF2H1, GUCY2C, GUCY2D, GUCY2F, GUK1, HASPIN, HCK, HIPK1, HIPK2, HIPK3, HIPK4, HK1, HK2, HK3, HSPB8, HUNK, IGF1R, IKBKB, IKBKE, IL2, ILK, ILKAP, INSR, INSRR, IP6K1, IP6K2, IP6K3, IRAK1, IRAK2, IRAK3, IRS1, ITGB1BP1, ITK, ITPK1, ITPKA, ITPKB, ITPKC, JAK1, JAK2, JAK3, KALRN, KDR, KHK, KIF13B, KIT, KSR2, LAMTOR3, LATS1, LATS2, LCK, LCP2, LIMK1, LIMK2, LMTK1, LMTK2, LMTK3, LRRK1, LTK, LYN, MAGI3, MAK, MALT1, MAP2K1, MAP2K2, MAP2K3, MAP2K4, MAP2K5, MAP2K6, MAP2K7, MAP3K1, MAP3K10, MAP3K11, MAP3K12, MAP3K13, MAP3K14, MAP3K2, MAP3K20, MAP3K3, MAP3K4, MAP3K5, MAP3K6, MAP3K7, MAP3K8, MAP3K9, MAP4K1, MAP4K2, MAP4K3, MAP4K4, MAP4K5, MAPK1, MAPK10, MAPK11, MAPK12, MAPK13, MAPK14, MAPK15, MAPK3, MAPK4, MAPK6, MAPK7, MAPK8, MAPK8IP1, MAPK8IP2, MAPK8IP3, MAPK9, MAPKAPK2, MAPKAPK3, MAPKAPK5, MARK1, MARK2, MARK3, MARK4, MAST2, MAST3, MASTL, MATK, MBIP, MCM2, MCM3, MCM4, MDM2, MECOM, MELK, MERTK, MET, MINK1, MKNK1, MKNK2, MNAT1, MOS, MPP1, MPP2, MPP3, MPZL1, MRC2, MST1R, MTOR, MUSK, MVD, MVK, MYLK, MYLK2, MYO3A, MYO3B, NAGK, NBEA, NEK1, NEK11, NEK2, NEK3, NEK4, NEK6, NEK7, NEK8, NEK9, NLK, NME1, NME2, NME3, NME4, NME5, NME6, NME7, NME8, NPR1, NPR2, NRBP1, NRG3, NTRK1, NTRK2, NTRK3, NUAK1, NUAK2, ORC1, ORC2, ORC3, ORC4, ORC5, ORC6, OSR1, PACSIN1, PAK1, PAK2, PAK3, PAK4, PAK5, PAK6, PANK1, PANK3, PANK4, PAPSS1, PAPSS2, PASK, PBK, PCK1, PCK2, PCNA, PDGFRA, PDGFRB, PDK1, PDK2, PDK3, PDK4, PDLIM5, PDPK1, PDXK, PFKFB1, PFKFB2, PFKFB3, PFKFB4, PFKL, PFKM, PFKP, PGK1, PGK2, PHKA1, PHKA2, PHKG1, PHKG2, PI4K2A, PI4K2B, PI4KA, PI4KB, PICK1, PIK3C2A, PIK3C2B, PIK3C2G, PIK3CA, PIK3CB, PIK3CG, PIK3R1, PIK3R2, PIK3R3, PIK3R4, PIM1, PIM2, PINK1, PIP4K2A, PIP4K2B, PIP4K2C, PIP5K1A, PIP5KL1, PITPNM3, PKIA, PKIB, PKLR, PKM, PKMYT1, PKN1, PKN2, PKN3, PLK1, PLK2, PLK3, PLK4, PMVK, PNKP, PPP1R1B, PPP2CA, PPP2CB, PPP4C, PRKAA1, PRKAA2, PRKACA, PRKACB, PRKACG, PRKAG1, PRKAG3, PRKAR1A, PRKAR2A, PRKAR2B, PRKCA, PRKCB, PRKCD, PRKCE, PRKCG, PRKCH, PRKCI, PRKCQ, PRKCSH, PRKCZ, PRKD1, PRKD2, PRKD3, PRKDC, PRKG1, PRKG2, PRKRA, PRKX, PRP4K, PRPS1, PRPS1L1, PRPS2, PRPSAP1, PRPSAP2, PSKH1, PSKH2, PTK2, PTK2B, PTK6, PTK7, PTPN5, PTPRG, PTPRJ, PTPRR, PTPRT, PXK, RAC1, RAD1, RAD17, RAD9A, RAF1, RAPGEF3, RAPGEF4, RASGRF2, RB1, RBKS, RBL1, RBL2, RBP1, RET, RFK, RIOK1, RIOK3, RIPK1, RIPK2, RIPK3, RIPK4, RNASEL, ROCK1, ROCK2, ROR1, ROR2, ROS1, RP2, RPA3, RPRD1A, RPS6KA1, RPS6KA2, RPS6KA3, RPS6KA4, RPS6KA5, RPS6KA6, RPS6KB1, RPS6KB2, RPS6KC1, RPS6KL1, RYK, SCYL1, SCYL3, SEPHS1, SEPHS2, SGK1, SGK2, SGK3, SHC1, SHPK, SIK2, SKAP1, SKP1, SKP2, SLK, SMAD7, SMG1, SNRK, SOCS1, SOCS5, SPA17, SPEG, SPHK1, SPHK2, SQSTM1, SRC, SRMS, SRPK1, SRPK2, SRPK3, STK10, STK11, STK16, STK17A, STK17B, STK24, STK25, STK26, STK3, STK31, STK32A, STK32B, STK32C, STK33, STK35, STK36, STK38, STK38L, STK39, STK4, STRADA, STRADB, STYK1, SYK, TAF1, TAF1L, TAOK3, TBK1, TEC, TEK, TESK1, TESK2, TEX14, TGFBR1, TGFBR2, THNSL1, TIE1, TJP2, TK1, TK2, TLK1, TLK2, TLR1, TLR3, TLR4, TLR6, TNFRSF10A, TNIK, TNK1, TNK2, TNNI3K, TP53, TP53RK, TP63, TP73, TPK1, TRAT1, TRIB1, TRIB2, TRIB3, TRIO, TRPM6, TRPM7, TSKS, TSSK2, TSSK3, TSSK6, TTBK1, TTBK2, TTK, TTN, TWF1, TWF2, TXK, TYK2, TYRO3, UCK1, UCKL1, UGP2, UHMK1, ULK1, ULK2, VRK1, VRK2, VRK3, WEE1, WHR1, WIF1, WNK1, WNK2, WNK3, WNK4, XYLB, YES1, YWHAH, YWHAQ, ZAP70

Column: pone.0022176.s016.xls-CIGR_zscores-GeneSymbol
Caption: as the z-scores obtained for all siRNAs tested in the screen are provided in **Table S5**  Average normalized CIGR and z-scores obtained after knockdown of 779 kinases (plates 1-10) and 80 cell cycle genes (plate 11) in the RTCA screen. PLK1, WEE1 and COPB2 siRNAs were included as targeting controls, while siAllStars was included as non-targeting control on each plate. The screen was performed in two biological replicates for every siRNA. Raw CI values obtained for every sample at every timepoint were transformed to normalized CIGR values and z-scores were calculated for every siRNA as described in Materials and Methods.(XLS)  Click here for additional data file
Genes (781): AAK1, ABI1, ABL1, ABL2, ACVR1, ACVR1B, ACVR1C, ACVR2A, ACVR2B, ACVRL1, ADAM9, ADCK1, ADCK2, ADCK5, ADK, ADRA1A, ADRA1B, ADRB2, AGTR2, AK1, AK2, AK3, AK5, AK7, AKAP1, AKAP11, AKAP13, AKAP3, AKAP4, AKAP5, AKAP6, AKAP7, AKAP8, AKT1, AKT2, AKT3, ALDH18A1, ALK, ALPK2, ALPK3, AMHR2, ANGPT4, ANKK1, APPL1, ARAF, ATM, ATR, AURKA, AURKB, AURKC, AVPR1A, AVPR1B, AXL, AZU1, BCKDK, BCR, BDKRB2, BLK, BLNK, BMP2K, BMPR1A, BMPR1B, BMPR2, BMX, BRAF, BRD2, BRDT, BRSK2, BTK, BUB1, BUB1B, CALM3, CAMK1, CAMK1D, CAMK1G, CAMK2A, CAMK2B, CAMK2D, CAMK2G, CAMK4, CAMKK1, CAMKK2, CARD10, CARD14, CASK, CCL2, CCL4, CCNA1, CCNA2, CCNB1, CCNB2, CCNB3, CCNC, CCND1, CCND2, CCND3, CCNE1, CCNE2, CCNF, CCNG1, CCNG2, CCNH, CCNI, CCNT1, CCNT2, CD3E, CD4, CD7, CDADC1, CDC16, CDC20, CDC25A, CDC25B, CDC25C, CDC27, CDC34, CDC37, CDC42BPA, CDC42BPB, CDC42BPG, CDC42SE2, CDC45, CDC6, CDC7, CDK10, CDK11A, CDK11B, CDK12, CDK13, CDK14, CDK15, CDK16, CDK17, CDK18, CDK2, CDK20, CDK3, CDK4, CDK5, CDK5R1, CDK5R2, CDK5RAP1, CDK5RAP3, CDK6, CDK7, CDK8, CDK9, CDKL1, CDKL2, CDKL3, CDKL5, CDKN1A, CDKN1B, CDKN1C, CDKN2B, CDKN2C, CDKN2D, CDKN3, CDT1, CENPA, CENPB, CENPC, CENPE, CERK, CERT1, CHEK1, CHEK2, CHKA, CHKB, CHRM1, CHUK, CILK1, CINP, CIT, CKB, CKM, CKMT2, CKS1B, CKS2, CLK1, CLK2, CLK3, CLK4, CMPK1, CNKSR1, COASY, COPB2, COQ8B, CRKL, CSF1R, CSK, CSNK1A1, CSNK1A1L, CSNK1D, CSNK1E, CSNK1G1, CSNK1G2, CSNK1G3, CSNK2A1, CSNK2A2, CSNK2B, CXCL10, DAPK1, DAPK2, DAPK3, DCK, DCLK1, DDR1, DDR2, DGKA, DGKB, DGKD, DGKE, DGKG, DGKI, DGKQ, DGKZ, DGUOK, DLG1, DLG2, DLG3, DLG4, DMPK, DNAJC3, DOK1, DTYMK, DUSP1, DUSP10, DUSP2, DUSP22, DUSP4, DUSP5, DUSP6, DUSP7, DUSP8, DYRK1A, DYRK1B, DYRK2, DYRK3, DYRK4, E2F1, E2F2, E2F3, EDN2, EEF2K, EGFR, EIF2AK1, EIF2AK2, EIF2AK3, EIF2AK4, ELP1, EPHA1, EPHA2, EPHA3, EPHA4, EPHA5, EPHA7, EPHA8, EPHB1, EPHB2, EPHB3, EPHB4, EPHB6, ERBB2, ERBB3, ERBB4, ERN1, ETNK1, EXOSC10, FASTK, FCSK, FER, FES, FGFR1, FGFR2, FGFR3, FGFR4, FGR, FLT1, FLT3, FLT4, FN3K, FN3KRP, FRK, FXN, FYB1, FYN, GAK, GALK1, GALK2, GAP43, GCK, GFRA2, GK, GK2, GMFB, GMFG, GNE, GRK1, GRK2, GRK3, GRK4, GRK5, GRK6, GRK7, GSK3A, GSK3B, GTF2H1, GUCY2C, GUCY2D, GUCY2F, GUK1, HASPIN, HCK, HIPK1, HIPK2, HIPK3, HIPK4, HK1, HK2, HK3, HSPB8, HUNK, IGF1R, IKBKB, IKBKE, IL2, ILK, ILKAP, INSR, INSRR, IP6K1, IP6K2, IP6K3, IRAK1, IRAK2, IRAK3, IRS1, ITGB1BP1, ITK, ITPK1, ITPKA, ITPKB, ITPKC, JAK1, JAK2, JAK3, KALRN, KDR, KHK, KIF13B, KIT, KSR2, LAMTOR3, LATS1, LATS2, LCK, LCP2, LIMK1, LIMK2, LMTK1, LMTK2, LMTK3, LRRK1, LTK, LYN, MAGI3, MAK, MALT1, MAP2K1, MAP2K2, MAP2K3, MAP2K4, MAP2K5, MAP2K6, MAP2K7, MAP3K1, MAP3K10, MAP3K11, MAP3K12, MAP3K13, MAP3K14, MAP3K2, MAP3K20, MAP3K3, MAP3K4, MAP3K5, MAP3K6, MAP3K7, MAP3K8, MAP3K9, MAP4K1, MAP4K2, MAP4K3, MAP4K4, MAP4K5, MAPK1, MAPK10, MAPK11, MAPK12, MAPK13, MAPK14, MAPK15, MAPK3, MAPK4, MAPK6, MAPK7, MAPK8, MAPK8IP1, MAPK8IP2, MAPK8IP3, MAPK9, MAPKAPK2, MAPKAPK3, MAPKAPK5, MARK1, MARK2, MARK3, MARK4, MAST2, MAST3, MASTL, MATK, MBIP, MCM2, MCM3, MCM4, MDM2, MECOM, MELK, MERTK, MET, MINK1, MKNK1, MKNK2, MNAT1, MOS, MPP1, MPP2, MPP3, MPZL1, MRC2, MST1R, MTOR, MUSK, MVD, MVK, MYLK, MYLK2, MYO3A, MYO3B, NAGK, NBEA, NEK1, NEK11, NEK2, NEK3, NEK4, NEK6, NEK7, NEK8, NEK9, NLK, NME1, NME2, NME3, NME4, NME5, NME6, NME7, NME8, NPR1, NPR2, NRBP1, NRG3, NTRK1, NTRK2, NTRK3, NUAK1, NUAK2, ORC1, ORC2, ORC3, ORC4, ORC5, ORC6, OSR1, PACSIN1, PAK1, PAK2, PAK3, PAK4, PAK5, PAK6, PANK1, PANK3, PANK4, PAPSS1, PAPSS2, PASK, PBK, PCK1, PCK2, PCNA, PDGFRA, PDGFRB, PDK1, PDK2, PDK3, PDK4, PDLIM5, PDPK1, PDXK, PFKFB1, PFKFB2, PFKFB3, PFKFB4, PFKL, PFKM, PFKP, PGK1, PGK2, PHKA1, PHKA2, PHKG1, PHKG2, PI4K2A, PI4K2B, PI4KA, PI4KB, PICK1, PIK3C2A, PIK3C2B, PIK3C2G, PIK3CA, PIK3CB, PIK3CG, PIK3R1, PIK3R2, PIK3R3, PIK3R4, PIM1, PIM2, PINK1, PIP4K2A, PIP4K2B, PIP4K2C, PIP5K1A, PIP5KL1, PITPNM3, PKIA, PKIB, PKLR, PKM, PKMYT1, PKN1, PKN2, PKN3, PLK1, PLK2, PLK3, PLK4, PMVK, PNKP, PPP1R1B, PPP2CA, PPP2CB, PPP4C, PRKAA1, PRKAA2, PRKACA, PRKACB, PRKACG, PRKAG1, PRKAG3, PRKAR1A, PRKAR2A, PRKAR2B, PRKCA, PRKCB, PRKCD, PRKCE, PRKCG, PRKCH, PRKCI, PRKCQ, PRKCSH, PRKCZ, PRKD1, PRKD2, PRKD3, PRKDC, PRKG1, PRKG2, PRKRA, PRKX, PRP4K, PRPS1, PRPS1L1, PRPS2, PRPSAP1, PRPSAP2, PSKH1, PSKH2, PTK2, PTK2B, PTK6, PTK7, PTPN5, PTPRG, PTPRJ, PTPRR, PTPRT, PXK, RAC1, RAD1, RAD17, RAD9A, RAF1, RAPGEF3, RAPGEF4, RASGRF2, RB1, RBKS, RBL1, RBL2, RBP1, RET, RFK, RIOK1, RIOK3, RIPK1, RIPK2, RIPK3, RIPK4, RNASEL, ROCK1, ROCK2, ROR1, ROR2, ROS1, RP2, RPA3, RPRD1A, RPS6KA1, RPS6KA2, RPS6KA3, RPS6KA4, RPS6KA5, RPS6KA6, RPS6KB1, RPS6KB2, RPS6KC1, RPS6KL1, RYK, SCYL1, SCYL3, SEPHS1, SEPHS2, SGK1, SGK2, SGK3, SHC1, SHPK, SIK2, SKAP1, SKP1, SKP2, SLK, SMAD7, SMG1, SNRK, SOCS1, SOCS5, SPA17, SPEG, SPHK1, SPHK2, SQSTM1, SRC, SRMS, SRPK1, SRPK2, SRPK3, STK10, STK11, STK16, STK17A, STK17B, STK24, STK25, STK26, STK3, STK31, STK32A, STK32B, STK32C, STK33, STK35, STK36, STK38, STK38L, STK39, STK4, STRADA, STRADB, STYK1, SYK, TAF1, TAF1L, TAOK3, TBK1, TEC, TEK, TESK1, TESK2, TEX14, TGFBR1, TGFBR2, THNSL1, TIE1, TJP2, TK1, TK2, TLK1, TLK2, TLR1, TLR3, TLR4, TLR6, TNFRSF10A, TNIK, TNK1, TNK2, TNNI3K, TP53, TP53RK, TP63, TP73, TPK1, TRAT1, TRIB1, TRIB2, TRIB3, TRIO, TRPM6, TRPM7, TSKS, TSSK2, TSSK3, TSSK6, TTBK1, TTBK2, TTK, TTN, TWF1, TWF2, TXK, TYK2, TYRO3, UCK1, UCKL1, UGP2, UHMK1, ULK1, ULK2, VRK1, VRK2, VRK3, WEE1, WHR1, WIF1, WNK1, WNK2, WNK3, WNK4, XYLB, YES1, YWHAH, YWHAQ, ZAP70
